Paper: PMC12391247
Source: Rummagene, which extracts columns of genes from supplementary tables. Genes are given as human symbols even where the study used another organism, and not in the table's order.

Column: 428_2025_4111_MOESM4_ESM.docx-0-Antibody
Genes (9): PAX8 ALK KIT SDHB TFE3 FH CA9 KRT7 GATA3
